Source: Rummagene, which extracts columns of genes from supplementary tables. Genes are given as human symbols even where the study used another organism, and not in the table's order.

Genes (20): RHCG, HGD, MUC3B, SPRR1A, TJP3, MUC5B, NMNAT2, BICD2, VSNL1, TOX3, SERPINB13, ABCC3, SOX2, ITPKA, CDA, DPP4, NTRK2, CLDN3, SPINK1, KRT14
Column: v1.xml-Table_1-Gene_symbol

Paper: PMC3017227
